Paper: PMC12867933
Source: Rummagene, which extracts columns of genes from supplementary tables. Genes are given as human symbols even where the study used another organism, and not in the table's order.

Column: ebm-251-10800.nxml-TABLE_1-Gene
Genes (6): GAPDH NQO1 IL6 GPX4 SOD1 HMOX1
